Source: Rummagene, which extracts columns of genes from supplementary tables. Genes are given as human symbols even where the study used another organism, and not in the table's order.

Genes (86): ATP5F1A, ATP5F1B, ATP5F1C, ATP5F1D, ATP5F1E, ATP5MC1, ATP5MC2, ATP5MC3, ATP5ME, ATP5MF, ATP5MG, ATP5PB, ATP5PD, ATP5PF, ATP5PO, COX4I1, COX5A, COX5B, COX6A1, COX6B1, COX6C, COX7A2, COX7A2L, COX7B, COX7C, COX8A, COXFA4, CYC1, CYCS, NDUFA1, NDUFA10, NDUFA11, NDUFA12, NDUFA13, NDUFA2, NDUFA3, NDUFA5, NDUFA6, NDUFA7, NDUFA8, NDUFA9, NDUFAB1, NDUFAF1, NDUFAF2, NDUFAF3, NDUFAF4, NDUFAF5, NDUFAF6, NDUFAF7, NDUFB1, NDUFB10, NDUFB11, NDUFB2, NDUFB3, NDUFB4, NDUFB5, NDUFB6, NDUFB7, NDUFB8, NDUFB9, NDUFC1, NDUFC2, NDUFS1, NDUFS2, NDUFS3, NDUFS4, NDUFS5, NDUFS6, NDUFS7, NDUFS8, NDUFV1, NDUFV2, NDUFV3, SDHA, SDHB, SDHC, SDHD, UQCR10, UQCR11, UQCRB, UQCRC1, UQCRC2, UQCRFS1, UQCRH, UQCRHL, UQCRQ
Column: elife-13374-fig5-data1.xlsx-Fig_5-Unnamed_0
Caption: depicting distinct transcriptional regulation of metabolic genes in the proliferation and post-mitotic differentiation states. (**Figure 5—source data 1**)  PGC-1α and ERRγ maintain the metabolic gene expression during neuronal differentiation.DOI: http://dx.doi.org/10.7554/eLife.13374.026

Genes (5): ENO1, GAPDH, PGK1, PKM, TPI1
Column: elife-13374-fig5-data1.xlsx-Fig_5-Unnamed_25

Genes (9): ATP5F1A, ATP5F1B, ATP5F1E, COX5A, COX5B, CYCS, NDUFA1, NDUFB2, UQCRC2
Column: elife-13374-fig5-data1.xlsx-Fig_5-Unnamed_30

Genes (50): ACO2, ALDOA, CS, DLAT, DLD, ENO1, ENO2, FH, G6PD, GAPDH, GPI, H6PD, HK1, HK2, IDH2, LDHA, LDHB, MDH2, OGDH, PDHA1, PDHB, PDHX, PDK1, PDK2, PDK3, PDK4, PDP1, PDP2, PFKFB3, PFKL, PFKM, PFKP, PGAM1, PGD, PGK1, PGLS, PKM, PRPS1, PRPS2, RPE, RPIA, SDHA, SDHB, SDHC, SDHD, SLC2A1, SLC2A3, SUCLA2, SUCLG1, TPI1
Column: elife-13374-fig1-data1.xlsx-Fig1-Figure_1_G_H_I_J
Caption: 1,3-bisphosphoglyceric acid (1,3 BPG); 3-phosphoglyceric acid (3PG); phosphoenolpyruvic acid (PEP), α-ketoglutarate (α-KG); oxaloacetate (OAA). (**Figure 1—sourcer data 1**)  FPKM values of glycolysis, TCA, PDH and pentose phosphate pathway in NPCs and differentiated neurons.DOI: http://dx.doi.org/10.7554/eLife.13374.004

Genes (9): CHD5, FOXM1, GABBR2, LIN28A, LIN28B, MAPT, MYT1L, NEUROD2, SYN1
Column: elife-13374-fig1-data1.xlsx-Fig1-Unnamed_15

Paper: PMC4963198
